Paper: PMC6738113 (part 2 of 9)
Gene lists read by software from the paper's tables and supplementary files (Rummagene). Names were converted to human gene symbols, whatever the organism studied; row order is not kept.

Column: 41416_2019_477_MOESM5_ESM.xlsx-HKe3_wt_vs_HCT116_DE_genes-ID
Caption: RNA sequencing revealed substantial differences in the transcriptome of HKe**3**  Supplementary Table 3
Genes (1963): PHLDB2, GPRASP2, MBOAT1, TIGD7, EXT1, MAML3, NLE1, GATA2, TIAM1, RPL5, HR, HHLA1, CYTH4, FOXD1, APOL6, TAPBP, RPS5, SHC2, BAMBI, HYAL1, IRF7, C12orf57, COL18A1, RIN1, PLAC8L1, RPS13, NOD2, N4BP2L1, EEF1A1, ABHD12, KRT5, ANKH, UNC79, KLK6, GIMAP2, CTHRC1, CECR2, IGF1R, LFNG, NLRP5, ADORA1, TMEM150C, CCNI2, RAB30, RFLNB, DDX60L, TM4SF18, H2AZ1, MAMSTR, HLA-DRA, HMGA1, CAP2, PDLIM5, IKZF2, DUSP9, ADM, ZC3HAV1, MRPL45, PPP1R14B, HAP1, TIPARP, ZNF155, NDFIP1, MMP14, AREG, RPL8, CD47, IFITM1, LBHD1, TSHZ1, NUAK2, AP1S3, SCG2, PXDN, HPD, FHAD1, ROM1, PRXL2A, PRR36, CPAMD8, FBF1, TLNRD1, ASGR1, MILR1, NOS1, RPL6, CFAP99, PTCHD4, SLC38A2, FASN, FARSB, MAP3K1, WDR3, TMEM139, INSYN1, ZNF530, GNG5, RITA1, DDX50, FAM13B, REC8, LDLRAD4, TACSTD2, RAC3, ADAT1, C1QL4, RASGEF1A, DPP4, ARPIN, SP5, RAC2, PELI2, GPR39, ABAT, PARD3B, POLR3G, PHKG1, RPL10A, RNF128, SORCS2, SCNN1A, STOM, PPP1R1A, CRIP1, HLA-DMB, MEF2C, SLC39A10, PARP11, ALDH5A1, RNF125, NPM1, GPR15, RPL35, PSMB9, PRIMA1, PTP4A1, FAM111B, SERPINE1, ANKRD22, STKLD1, TSPAN2, ANG, RPS12, CAPS2, PHTF1, PTPRB, GBP1, EIF2A, COL17A1, KIAA0825, PAH, ELFN2, KLHL30, KCND3, CCDC194, NFIB, PLK2, EFNB2, ABHD12B, APOL3, HES6, F2R, VGF, BMP4, CCDC124, TANK, TRIM21, B3GNT9, RASGRP3, SNAPC1, SYNPO2, MB21D2, ZNF599, EID2B, ANGPTL4, TLR6, GRB14, DUOX1, SMPD3, JAG1, FOXJ1, TNFSF4, FGFBP1, PARP9, RPL15, DEPDC1, GATA3, FAM131C, MYD88, IFNE, CHPF2, TMEM270, CCNB1IP1, PLCE1, CPQ, KCNQ3, APOBR, PLPP3, SYK, TSPAN1, ABCA4, PIPOX, SNAI1, CARD6, BPNT1, MMP7, SOWAHD, KALRN, PRF1, SNAI2, FGD1, MYRIP, TMEM217, PLAC8, SLIT2, L3MBTL3, PAM, LRP1B, ERAP1, ZFX, RPL12, POR, UBE2C, MAP2, ZNF214, MTURN, CACNB4, DDN, DUOX2, PHF11, RPLP1, ZIC2, IFIT1, WNT16, LMO2, KDM8, WAS, LAMC2, DYSF, PRR7, LARGE1, IL18, AP3B2, GCC1, NR1D1, KLK5, ATP10D, TRIM56, KRT86, GBP3, PYGO1, ALDH1L2, PLSCR1, TNFRSF10A, PAG1, TUBA1C, FGF11, HCN4, PRUNE2, RNASE1, CARNS1, STAT1, CCDC186, CTSD, AMOTL2, ITGA6, LGALS1, MYL9, DTX4, TRIM9, ALPP, NBN, SPRY3, TSC22D1, S100A14, GLUD1, RPS18, ELF5, RPL32, TGFBR3L, CCNE2, RPLP0, RHBDL3, FRY, BORCS7, PTGFRN, NEBL, HECW2, IL15, LIN9, CDC34, USP18, SCN4A, HOXB6, GIPR, GLRX, CFAP57, KCNQ4, HK2, TAP1, RTN2, KCNN1, ACAT1, ATP6V0A4, RGS16, ANKRD37, RPS21, BEAN1, C3, SLC26A7, DLK2, ARHGAP22, GNPDA1, ETV1, LOC102723996, CAVIN3, PDGFC, CYP2S1, LRRIQ1, IL18R1, RAB3A, TPI1, CUBN, CDA, SLC4A4, SELENOM, NRTN, PSME1, NXNL2, IFIH1, GPR158, SPARC, LHFPL6, ARHGAP5, BNIP3, TAP2, SHB, PALM3, CLIC2, F12, SKIDA1, OTUB2, HEXD, WASF2, SAMD9L, IFIT3, OSTM1, BEST4, FSTL1, RBPMS, IMPDH2, CDCA3, PSD4, ERO1A, TRNP1, DACT3, STON2, SYTL2, PRICKLE2, BTN3A2, EML5, TBC1D8, KRTAP2-2, NCKAP1L, PYGL, PSME2, SMIM10L2A, SFR1, GRIK2, PBX1, RHOF, CAPS, FAM162A, DNAJC28, MUC16, FMNL3, RIMBP3, PRDM1, HIVEP3, PTPRH, SLC25A48, SAMD13, NLK, ZP3, MAGI1, CD33, C4orf33, NEB, GMPPB, MYH15, ZBTB38, ENKD1, MYC, ENDOD1, CRISPLD2, BCL2L15, NTF4, NKD2, CD4, ALDH4A1, EIF3M, CACNA2D2, ZNF441, LYRM4, TAGLN, CCDC116, SYT13, GART, GPR20, ATG9B, LRRC37A3, CMPK2, ADGRE2, INPP5J, BLACAT1, SNRPD2, CAMK2D, RASSF2, MPPE1, FOSL1, SIPA1L1, CCDC148, MFGE8, ANO4, SH3PXD2A, PHLDA2, ZNF91, LYPD1, FAM184A, DDO, RCAN1, CXCR4, RGL1, RNF43, PLK3, CHST4, RPL3, FAM216A, ANTXR2, ZNF468, ANO1, C9orf152, ACP2, RPL23A, UBA7, WNT9A, GLT8D1, DDR1, DYRK1B, PMAIP1, LZTS1, PHB2, CKMT1A, ACSL5, RSPH1, ZC3H12B, SUN3, FHDC1, ACSL6, MKRN2OS, C4A, SP110, PLP2, SMPD1, FSD1, NEURL1, RPL27, SP100, ARL4A, DDIT4, DNAAF3, IFI6, CFAP410, CD226, CATSPERG, ID4, DRAXIN, LYNX1, BTN3A1, HOXC4, ACVR2B, TMSB15B, COL16A1, YBX2, UBQLNL, PHC2, SCN4B, RPS11, KRT17, NTNG2, RPSA, PDK1, DNTTIP1, ALOX15, ALDH3B2, RHOBTB3, SMTNL2, FRMPD1, RPL29, FKBP5, ELAPOR1, IDUA, PLTP, PHLDA1, HEG1, HSFX3, TRIM72, NDST3, TUBA1A, ASMTL, GCNT4, TRPV6, ACOT11, VDAC2, EIF3CL, LGMN, ENO2, CPLANE1, DENND2B, TMSB15C, HOXB8, NAPA, ANXA8L1, PML, ADI1, ABHD10, ARSD, IRF9, NCF4, GLUD2, STC2, OR51B2, TRANK1, FARP1, PLEK2, DEPP1, HAGHL, KLF5, MALT1, RNF144B, ZNFX1, MEIS2, CREB5, ZFYVE28, EFNA5, SPATA13, RP1L1, STAT3, LONRF2, PRKG2, NCAM1, GRB7, KRT23, SAXO2, TRIM14, PROM2, AAMDC, RPS7, EIF3L, KRT8, PABIR2, PNKP, RPS3A, RNF207, TAX1BP3, VGLL3, MVD, KCNH2, PODXL2, SLC4A8, IRF1, CIMAP3, EIF2AK2, KCNQ1, FOXL1, H1-4, PITPNC1, SLC1A2, LOXL4, SYT12, KHDRBS3, SERPINA1, TMEM140, DTX3L, SCN9A, ZNF136, VIM, SLC38A12, FBL, PARP14, PNPT1, MRC2, SLC22A17, MAST4, TRABD2A, TNS3, DHX58, CAT, IFIT5, PLIN2, CASP10, PRMT6, RIGI, NT5E, NHLRC3, HS3ST1, JAKMIP2, FBLIM1, CFD, GALNT18, SPNS3, FRMD4A, NDRG1, RPS16, ACSS2, CAPRIN2, ADAR, SLIT1, BCAS1, CCDC159, SLC71A1, TTYH3, CDC42EP1, ADPRM, PROB1, ERMAP, GEM, ACAA1, ENTREP2, GPNMB, IGFBP3, CALCRL, SMPX, RRP9, EHF, TRIM26, PLIN3, H4C5, EPHX1, STS, CLIC1, ANXA9, RPS27, CFB, SOX4, TCEA3, NECTIN3, HERC6, CCN1, CFH, NIFK, COL9A2, OR51B4, COL13A1, GLIPR1, TSPAN5, CTSH, SMURF2, PLEKHD1, NOSTRIN, ZNF277, TP53INP1, ZSCAN31, BBS10, RBM47, RPUSD3, COL5A3, PLAU, DDIT4L, OAS2, FZD3, EEPD1, LGALS3BP, RPS17, CD274, KAT2B, SLC2A1, PPTC7, MSMO1, EGLN3, DENND5B, SPTSSB, RPS19, ZBED3, CCN3, SATB1, RAPGEF4, SACK1E, ALPG, TNFRSF19, DACT1, SEMA4B, PDE4B, BACH2, ABCA12, MCOLN2, AP1AR, DTWD2, APIP, HELZ2, SSC4D, SUSD1, ZNF396, NR4A2, PACSIN1, NAA80, ZNF831, ERRFI1, CA12, PPFIA4, KRT20, PDZK1, GPSM2, HSPB8, HOXB4, EPHB1, UTS2, H2AC6, PDZD2, DEF6, EPSTI1, SYBU, FAM221A, LRRC3, POU5F1B, TRIM5, TNFSF13, PRPH, ZMYND11, SPNS2, SIDT1, MINDY1, CSPG4, IGF2BP1, DLL4, PPP1R18, APOL2, MGAM2, LGI3, QPCTL, UCP3, TERT, PIK3AP1, NTF3, MMP23B, RPS15A, ETFB, RAB27B, POFUT4, DRD1, SUSD2, ZNF85, PHLDB1, SECTM1, STX11, RPL18A, TIGD2, ATP5MK, SAP30, RPS24, DAPP1, HDAC4, SERPINE2, GRK5, NFAM1, RERG, CCDC62, PLAUR, RPS25, ACY3, TMEM229B, AKAP12, CCDC112, PSD3, ZBED2, COL3A1, SLAMF7, RPS20, RNF227, ASAP3, APOBEC3G, CCDC9B, ABCC2, GAPDH, ATOH8, MFSD2B, CLSPN, OASL, ADAM28, PDE4D, KIAA1614, UNC13D, RPL37, ZNF837, MORN3, PDE3B, CHST2, LY6D, SAMHD1, GABRE, HPCAL1, COL5A2, PLGLB2, EXOSC5, APBA1, CCL2, MVK, TEX19, HMCN2, SHOC1, POLR1E, SDR16C5, F2RL1, ARSA, RBKS, PPP1R3F, STX1A, SLC5A1, SHISA5, SLC2A3, TNFRSF10C, NAB2, ZNF268, HMCN1, DPEP1, MOSPD1, ADAMTS16, TCF19, GPR87, C2orf92, FUT1, F3, CAPN3, CASP1, CD24, G6PD, NPY4R2, ROR1, WNT4, IRF2BPL, FN1, MOB3B, MAMDC2, CNP, WNT7B, TAF4B, SLC26A4, UCP2, TMEM170B, BMERB1, RPF2, TMEM158, ZNF618, ZNF81, CORO6, ZNF780B, GLUL, GJA3, PFKFB4, DLL1, FRAS1, CDC42EP2, ECM1, SIRPB1, MYPN, CTSS, ZNF493, CYP24A1, MUC19, GCNT2, ACTRT3, ITGA9, PRKACB, CNTNAP2, IGSF1, EDN2, RACK1, CNTNAP1, ABTB2, HLA-F, CLMP, UBALD2, ITPRID2, ANKRD13B, VPS35L, TNFSF9, NOB1, IRF6, ARHGAP42, NET1, TM4SF1, PSG4, PALLD, P2RY6, PTK6, FBLN1, RPL34, OR51B5, S100A4, TENT5A, HLA-DRB1, EXOG, HILPDA, IFI44, CFAP70, AFAP1L1, CHPF, SIX1, CNTN2, MAPK4, ADGRB1, ESR1, PRODH, HNRNPA1L3, GRAMD2A, MAT1A, RPL22L1, DIRAS3, CAPN12, RPF1, PEX39, LYAR, HARBI1, OPLAH, ANKRD20A1, KLRC2, STK39, DDX10, RGS17, SPATS2L, CLCN4, ITGB8, SLC27A2, CCND2, DPCD, RPL30, PARM1, SRI, EPHA2, MFSD12, MUC13, CYP4F3, LIPH, SLC9A9, IFI27, RAB15, CFLAR, ARHGEF2, RAB19, RRAS, LHFPL5, NMB, FAM151B, RGS10, AP1S1, ABCA7, RASA4B, PHEX, CDKN1C, ATXN10, KRTAP2-3, TMEM145, RBM43, FGF2, CYP2C8, TSPYL4, BRME1, NPM2, RPL13A, DPYSL3, BST2, PBLD, BTBD19, SAA1, BCAM, GPI, DYNLL2, CIMIP2B, MCAM, PDCD11, RNF112, ABRAXAS1, REPS2, PIM1, ZMPSTE24, ICAM1, TBXA2R, ELK3, ATP8A1, CPOX, BNC2, PROCR, SH3BP4, SFXN2, CLDND1, TMEM169, ME3, MAP3K5, FST, ZCCHC12, PAICS, ANXA10, RPS23, FAM120C, DUSP10, SERTAD2, NFASC, RHBDD2, KRT81, TBX1, RPL23, SMIM14, HMGA2, HOXB5, BDKRB2, SELL, PRTN3, BCL2L14, KRTAP2-1, HSD17B11, FABP5, SLC1A4, PIK3R3, MYLK, BTN1A1, PCDH19, TRIOBP, LYPD3, CDKN2C, TBC1D19, BIK, WFDC3, DHRS12, RPS28, ANO5, BMPR2, DRC8, GARIN5A, MMRN2, NPW, CCDC85B, CUEDC1, NAP1L1, TAPBPL, SUSD4, ARHGAP40, ARRDC3, KITLG, HMGCR, TUBB3, CALB1, NEK3, STEAP1, RUNX2, ECSIT, RPL9, RGS9, UBL7, TIGAR, CYP1B1, SLC26A9, ST3GAL3, SH3TC2, KRR1, HOXB3, ZNF107, NR4A3, NF2, STAMBPL1, RPS4X, ENO1, PDZD8, GRHL3, SPRY1, CHCHD10, FER1L5, TDRD7, EMP1, ALDOC, JPH1, RNF213, LHX4, SAMD4A, MITF, RPS9, SH3RF1, RRBP1, AKR1C2, ICAM5, DHCR7, ALPK3, MOXD1, LRG1, NOP10, SNCG, SPAG4, WIPF3, TBC1D2, PAX2, LOC102724428, TRIM36, ZNF391, SELPLG, CNIH3, RHPN1, OAS3, SYNC, EFEMP2, CXCL16, INTS13, H2BC21, CABP1, PLEKHS1, KIAA0040, TMEM232, RUNX1, TRIB1, CALHM5, SNX19, COL25A1, LOC400499, GSDMD, ETV4, PPM1H, AGFG2, ILDR2, C1R, DEPTOR, WNT10B, PRX, FOXQ1, CFAP96, STK17B, FRMD3, NPR3, C5, PCED1B, MGLL, PLEKHG4B, SMIM5, B3GALT1, PRSS3, KLK7, LDLR, ANKRD29, HLF, KRT15, TMEM51, KLK1, SPAG1, TNFRSF10D, CXXC4, MALL, VEPH1, PDLIM3, PMEPA1, MROH7, TCP11L2, TIMELESS, RASA4, BOP1, NAP1L5, KLHDC7B, NFKBIZ, PRSS23, PRR11, VPS13C, CDKN2B, ACBD7, MYO1E, EIF4EBP1, NRG1, ANKFY1, MLKL, BOLA2B, TRIM69, ELOVL1, LCA5L, CEBPD, RFPL2, INSIG2, SH2D2A, GTF2IRD2B, SH3GL3, TCAP, PRICKLE1, RFX5, HNRNPA1, TMPRSS13, FHL1, NUTM2B, PDXP, GREB1L, NRARP, HERC3, CD82, C11orf71, REV3L, LONRF3, KRT75, PPP3CA, CAMK2B, SYNE3, VASH2, MAFB, CENPP, LMNA, LRRN4, BBC3, MYEOV, EIF4E1B, KATNAL2, CADPS2, CENPV, MRPL10, SLCO4A1, SH2D3A, KIF7, CYP11A1, TTLL6, IL1RAP, GPRC5C, PCOLCE, B3GALT5, P4HA1, TNFSF13B, GJA1, ELAC1, MBNL1, RARA, SPOCK3, SERPING1, ANKK1, MAST1, ZFP36L2, CAV2, KIF17, TMEM154, SEMA3E, JUNB, GDPD5, AQP7, COL21A1, CHMP4A, RPL31, RPL13, IZUMO1, RPL7A, DNAJC30, PER2, PLAT, STARD4, ENTREP3, TTLL12, IGF2BP3, TRPV2, NPTXR, SAMD15, INSIG1, EDN1, TOX2, SOX13, ZBTB18, SH3BP1, SHC3, VMAC, TSNAXIP1, TIMM50, ANXA8, UPB1, GGT1, IFITM3, CCDC187, ADPRH, ATOSB, KRCC1, RPL37A, ESRRB, SAMD12, KDM1B, INKA2, SPRY4, TCF7L2, PLA2R1, GNAL, KLHDC7A, LGALS9, GGT5, DSC2, PLGLB1, SLPI, RIMBP3B, SLC25A13, CYP1A1, DLX4, RPL39, STN1, RPL24, CNPY4, LGI4, PTPRM, RUFY4, PRKCH, ICOSLG, SMC3, PSMB8, CTU1, OVOL1, DUSP4, ICA1L, MSRB3, TFB1M, TSPYL2, JPH2, PLA2G4C, CCDC154, TFPI, FN3K, DENND2A, SLC25A4, ACAT2, PARP10, FBLN5, RPL26, BDNF, IFI16, FOXA1, ACTG1, PLPP6, TMEM86A, CFAP46, KRT13, SMAD9, CDKL1, PLCD4, ILDR1, TTC34, CAMK2N2, RPL35A, RPL21, KCNJ5, RUNDC3B, MR1, ETV5, PLPPR4, SPRYD7, KLF2, LYRM9, PROM1, TCAF2, ASB9, KLF4, PCDHB14, TIMP3, COL4A6, LIMCH1, AOC3, PALD1, SATB2, HLA-C, ETV7, RSAD2, H3C10, FRRS1, SLC15A3, DAGLA, TXK, DOCK8, H2AC25, KCNB1, ERAP2, NANOS1, IFI44L, GPR143, TRHDE, LANCL3, TUBB2A, SGK1, LIN54, LOC124903372, RPS27A, CFI, MX2, EFCAB6, OLA1, TMT1A, MAB21L4, PDK4, MICALL2, SEMA3C, TGFBI, PSMB10, A2M, COL24A1, TFAP4, FGF9, UBA52, PARP12, DNAH5, SPTBN5, GJB3, KRT32, ABHD8, SF3B6, RASGEF1B, PLAAT4, BCAR3, CYP51A1, MMP24, SLC16A10, ANKRD13A, DNAJB2, SEPTIN1, OSBPL8, CFAP157, GBP4, VAT1, MMP19, GRIN2B, RPL4, ITPR3, VGLL1, SH3RF2, HYI, C13orf46, PPARG, MYADM, ARL4C, TNFSF15, ADAMTS2, DLEC1, NAALADL2, CYP4F11, PHYHIP, MAFF, PRR15L, RPLP2, FCHO1, CYP4F22, ATP6V1B1, LTA4H, FMN1, OAS1, TRIM22, RSPO4, SNRNP48, ATP8B4, PAQR5, MID1, INAVA, POPDC1, RPL27A, PRDM6, CCDC13, C2CD3, HNF4A, LITAF, MOV10, OR51I1, NTSR1, ASPH, TRIB3, TNNI3, TMEM52, CKMT1B, LIF, KDM3A, ST8SIA5, CSDC2, GASK1B, OBSL1, GRIP1, CGNL1, CCL28, PSTK, PLXNB1, HAS3, TCN2, FAM111A, PPIC, EGR1, SLC16A3, BATF2, VSNL1, COL4A5, INSR, TNFAIP2, SNAI3, AGBL3, NRIP1, RNF223, SLC5A5, GSTM2, RPL7, NAGS, ADIRF, RPS2, PKD2, ARAF, SPATA18, CD55, KRT38, CLSTN3, TWF2, MRTFA, AADAC, HTRA2, SLC46A3, LAMP3, DGKQ, MAOB, RAPGEF3, PRRG4, ZNF608, TMEM132B, BZW1, PLAG1, IL7, FCGRT, TMIE, RTP4, ACLY, CILP, HERC5, KCTD12, CD101, LAMA2, STEAP4, ATRNL1, DPH5, INPP5D, CYP46A1, ACTR3C, DDX60, HMMR, NOVA2, NTN4, PFDN2, NFKB2, EVA1A, H2BC4, CATSPER1, C3orf52, MXI1, CSRP2, DYNC2H1, RPL18, MUC20, LONRF1, KCNK13, LDHA, CDK5RAP3, ETFRF1, HYAL3, IFIT2, PTPN14, SYT1, DSC3, CAV1, RHOBTB2, MYO18B, HNRNPA1L2, CTF1, CD59, SRGAP3, KRTAP2-4, SDCBP2, NMI, MYLK4, LANCL2, KRT16, CCNP, TGFB1, NDUFAF2, GLIS3, CCDC144A, NIBAN2, SCN2A, TMEM171, IQGAP2, PFKP, CHPT1, TMEM200A, SAV1, ZNF701, ADAM19, PIGQ, ACOXL, GALNT9, ITGB5, UBE2L6, KCNN4, POLR1H, GTF2IRD2, ARMC12, CAMLG, INPP4B, KLLN, SULT1A2, CCNJL, UQCRH, AKR1C3, CALML6, ABLIM3, TNFSF10, GEMIN5, ABCG1, SLCO3A1, EDA, DBP, FOXF1, ALOX5, SMIM10L1, SIK1, EMP3, MOB3A, TMC1, GAB3, CACNA1I, KRT7, CACNA1D, CASP4, ZFP36L1, BRCA2, IDI1, TNFAIP8, LAMA4, TEKT3, NRP1, CA9, ALPK2, EGF, NEDD9, TMSB10, ADAMTS15, KCNIP3, RPL11, MBNL2, AXIN2, TNS4, SULF2, RGS14, ZNF440, YPEL3, ZNF502, UNC13A, RPS6KL1, PHYH, PPM1N, ALDH16A1, MKX, CUZD1, RPS6, ZMAT1, CDK6, PSCA, IZUMO4, IGFBP5, RIBC2, SAT1, CEMIP, NFE2, COCH, GAL, RIN2, CACNA2D4, ENPP5, DES, CD22, LCN2, ZNF211, SDR42E1, ITGB4, ADGRF1, AFAP1L2, SLCO1B3, VWA5A, CYBB, LAMB3, SLC20A1, EMX1, C1QL1, GIT1, EIF3E, DUSP6, MPST, NLRP1, COL12A1, BCL2L11, HTR7, JMJD6, CDK14, NPM3, RAB7B, GPC3, EGR3, IER3, TESC, BTN3A3, TUSC3, ALOXE3, ARSJ, CITED1, GPR176, TSC22D3, TIMM9, ST6GALNAC3, PGK1, INHBB, ZBTB7C, FLRT3, TIMM17B, TTC14, ARC, LASP1NB, NEURL1B, SLC25A6, RPP40, HFE, ENC1, MESP1, PGGHG, HDAC5, FAM3C, SPOCK2, STAT2, MAGEE1, DUSP5, ACOX2, CSF2RA, RGCC, RPL38, KDM7A, CPA4, ADGRE5, MYRFL, FLVCR2, STXBP1, MCM9, RND3, WWC3, CATSPERE, RPS29, CAPN13, SHFL, LRRN2, RPL10, DRD4, CAVIN2, TICAM1, PWWP3B, CFAP251, ISG15, DIPK1B, MXD1, THBS1, RHOBTB1, S100A2, OSR1, EVA1C, SCARA3, PTPRR, RAET1E, LGR4, GASK1A, ARMC3, SLC45A1, P2RX5, CARD16, HLA-E, CEACAM1, FEZ1, CCDC110, ZNF30, TUBB2B, FGF19, GPSM3, TRIM38, WDR54, SYN2, IL17RB, WDR5B, ZG16B, SLC15A1, DUSP7, THBD, MEIOSIN, ARHGAP44, RAMP1, ZNF182, IFI35, STPG1, TGFB3, SARM1, RPS3, DMBT1, SEMA3A, ACKR2, SP6, CDCP1, CD7, SLF1, PLEKHA4, DOCK4, SMIM3, ADAMTS6, VASP, CTSO, GAL3ST4, CCDC68, SSH1, EIF3C, CRPPA, IRAK2, EFNA3, EPM2AIP1, MIF, DRC10, KRT83, KIAA1549L, ZNF83, LIPG, RPL19, CLU, KSR2, TRPM8, SLFN5, SOCS1, CIMAP1B, RPL14, FDPS, MX1, XAF1, BMF, ITGBL1, FA2H, NLRC5, FABP6, TMPRSS4, CYRIA, RPS8, YY2, B2M, GLP2R, RIMS2, PLCB2, FGD3, ABI3BP, HOXB9, JDP2, FOXP2, EIF4B, MYO3B, PLXNC1, RASIP1, LOC122539214, PER1, KLF7, MACC1, RPS14, HSFX4, AMIGO2, PTPRJ, SCD5, DUOXA1, ZNF461, CMTR1, KIF26B, ACSF2, KCNH3, TNIK, JUN, IL1RAPL1, ZNF675, LPAR3, KRT80, FAT2, VCAN, ZNF222, RDH10, RPIA, HGSNAT, LAP3, LRMDA, TUBB4A, ZMYND15, CPLX1, DNAH10, TRIM45, PEG10, ANKRD2, APBB2, VTCN1, NUTM2E, TMEM37, KLF6, PSD2, NKX3-1, ERICH5, FRMD5, GPRIN2, ZFP36, S100A16, CD109, FBXO39, BLNK, PGAP3, PWP1, SYT8, ZNF234, EREG, TGFB2, TLR3, CHDH, GPR137C, KRTAP3-1, ARID3B, TC2N, PLD6, SAMD3, RSL24D1, RBP7, SPTLC3, KLF9, SOCS6, NEURL3, IRX4, PTPRK, PTTG1, S100A5, SORBS1, APOL1, GBE1, PRDM11, MATN2, ALDOA, ZNF827, EEF1B2, HLA-B, RABEP2, EIF3D, SHLD1, PHOSPHO2, CARMIL2, METTL27, SAMD9, CSF1, OGFRL1, DCHS1, PATL2, WNT6, MGAT5B, MB, MAP7D3, HKDC1, PPM1K, UPK3B, SNX21, CALB2, EEF2, OGFOD2, BHLHE41, POLR3D

Column: 41416_2019_477_MOESM5_ESM.xlsx-HKe3_wt_vs_HCT116_DE_genes-Symbol
Caption: RNA sequencing revealed substantial differences in the transcriptome of HKe**3**  Supplementary Table 3
Genes (1956): TMEM170B, GPNMB, TMSB15B, KCNQ3, MYL9, STKLD1, CCDC116, COL17A1, SMTNL2, CLU, CLIC2, KRT15, ASMTL, NAALADL2, BCL2L11, NUTM2E, UCP2, WDR54, BATF2, PLCD4, BMERB1, RHBDD2, PPM1H, TERT, CLSPN, RPL8, FRMD5, SYT8, LYRM9, TANK, RNF125, SYNE3, IFIT2, DUOX1, NPTXR, FAM13B, GLUD1, RAB30, ETV7, PSMB10, RGS14, CIMIP2B, SPRYD7, PHOSPHO2, ACAT1, ANKFY1, DACT3, DNAAF3, DDN, SH3BP4, CDCA3, EIF3M, IRF9, SMIM10L1, KRT7, ACY3, EFNA5, SIDT1, FAM221A, PLEKHG4B, MAFF, MYADM, LARGE1, SLC15A3, RRBP1, KIF7, PODXL2, SELENOM, UNC13D, HOXB9, TRPV2, NDUFAF2, PIK3R3, GBP3, PLGLB2, CD226, SOCS1, TLR3, EMX1, TSPAN1, HTRA2, ALPK2, SAMD9, PLAC8L1, SUSD2, ZP3, SIK1, NLK, CDK14, PLAUR, RAPGEF3, PARP9, MYC, BTN1A1, RNF112, STK39, EGF, CHPF2, FHAD1, ANKRD22, CD274, CATSPERG, TWF2, LDLRAD4, EMP3, FKBP5, TRIM21, LCN2, HNRNPA1L2, CCN1, DNAH5, BHLHE41, DLEC1, HYI, SORCS2, CFB, CCDC9B, GPR15, NOB1, INSYN1, RPLP0, PRF1, CECR2, SHB, PLIN3, THBS1, MAP3K1, ZNF608, FOXL1, ARSD, RPL32, FRMD4A, SLIT1, PTPRM, KCNN4, QPCTL, ETFB, EPM2AIP1, APOL2, HMCN2, PCOLCE, CHCHD10, COL16A1, CTU1, TAP2, GPR137C, NIFK, PDE3B, APOBR, DUSP10, TDRD7, NPM2, TMEM37, FOXQ1, SLC2A1, SOCS6, RERG, EIF3L, EXOG, CASP1, CALB2, PHC2, ALOX15, PHF11, TBX1, EHF, SUSD1, FAM111B, MYD88, AAMDC, SLIT2, DSC3, MYO18B, IFIT5, RPL37A, NECTIN3, RUNDC3B, ZNF599, RPL18A, GBP4, FDPS, JMJD6, ICAM1, DAGLA, PARP11, EML5, RNF223, INSIG1, CCDC124, HERC5, CATSPERE, ZMAT1, PLPP6, GJB3, ALOXE3, FGF2, CACNA1D, MGAM2, ROR1, SEMA4B, ERMAP, CCDC13, LYAR, LRRIQ1, F2RL1, CDK5RAP3, PSME2, ZNFX1, CDC42EP1, SAA1, CREB5, MTURN, COL4A5, KRTAP2-3, UBALD2, NEURL3, BDKRB2, CCDC154, ALPP, CEACAM1, TTLL12, CFH, AP3B2, CCDC148, CNTN2, ZNF675, CLIC1, EXOSC5, ADGRF1, GIPR, ACLY, GEM, RGS17, COL24A1, NIBAN2, ENTREP3, CDKN1C, RAB7B, IDUA, KRTAP2-2, MB21D2, HLA-E, SYK, NEURL1B, CLSTN3, GJA1, ABAT, TMEM169, RPS25, NOS1, ATXN10, RNASE1, PPARG, DNAJB2, DMBT1, RAET1E, PLAAT4, TNFRSF10D, JDP2, AADAC, ANTXR2, PRR11, PPP1R14B, DHX58, DDX50, ARHGEF2, TRIOBP, RBPMS, LAMA2, ZFP36L2, CMPK2, RASIP1, EIF2A, RIGI, OLA1, TTC34, ABHD12, RHPN1, SAMD9L, NAPA, TFPI, EIF4E1B, MRC2, RAB3A, CD47, STAMBPL1, TNFSF13, TNFSF15, TRIB1, UBA52, TRNP1, ZNF155, PWP1, BTN3A1, RPL10A, HLF, SOWAHD, EMP1, NEK3, DDR1, RPL3, KLK5, ANKRD29, ELF5, PBX1, ALDH1L2, MAMDC2, C3orf52, KLHL30, GMPPB, DTX3L, HOXB4, TIMM50, KDM7A, ZC3H12B, DENND2B, EGLN3, CCDC112, CD7, FASN, ETV4, DSC2, MPPE1, MR1, ANXA9, FHL1, PPP1R1A, MICALL2, NPW, RPL14, PAG1, VEPH1, ABCA7, SAMD12, NPY4R2, H2AC6, NEB, SPAG1, XAF1, RPL35, NFKB2, KRT81, H3C2, MAP2, LIPG, JAKMIP2, HPCAL1, BRME1, RSL24D1, ANO5, ROM1, DRICH1, GARIN5A, KCNH2, KAT2B, ACAA1, ZNF81, CLCN4, DPP4, SH3GL3, DDX60, LONRF1, LOXL4, DIPK1B, WNT9A, CD33, TAGLN, IL18R1, MFSD12, DNAH10, WNT16, NEBL, RPS4X, CYP2S1, SCD5, PCDHB14, TIMELESS, ACTR3C, FAM184A, TNIK, CYP11A1, ANKRD37, CUZD1, PRUNE2, TMEM217, B3GALT1, POFUT4, LIF, RNF213, ENPP5, PLPPR4, ITGB5, TIMM9, MUC20, AP1AR, COL4A6, PHLDA2, ST3GAL3, SHISA5, IRF7, AKR1C3, RPS27, DDIT4, TRIM69, LONRF2, CENPP, RPS24, TMEM154, PTPRB, SERPINA1, CAMK2D, ADGRE2, TNFSF4, SFR1, ADPRM, GIT1, RDH10, FAM162A, SCN9A, AQP7, PRDM11, GGT5, UPB1, ARHGAP22, ITGB4, CTSS, MYLK, SPRY3, TNNI3, SKIDA1, INKA2, CTSD, TIPARP, C4A, IER3, FRAS1, PTTG1, CNP, CDCP1, L3MBTL3, APIP, FBXO39, C11orf71, ARL4A, ZNF493, KIF17, VASP, GRAMD2A, ADIRF, POPDC1, NRP1, ALDOC, NAB2, ZNF461, YPEL3, FGD1, UBE2C, GASK1B, ALDH16A1, RPS27A, INPP5J, CSPG4, RIMBP3B, GCC1, NUTM2B, DDX60L, USP18, MMP7, GNPDA1, NKD2, AMIGO2, CXCL16, ZNF618, TMEM139, SF3B6, RBKS, REPS2, SYTL2, TMEM132B, KDM8, PSG4, LRMDA, SYNC, TBXA2R, KRT32, OR51I1, ZNF827, AGFG2, DYNC2H1, FER1L5, RPL39, CPAMD8, DUOXA1, ITPRID2, FOXD1, UBL7, KRT13, RPL37, SAP30, ENDOD1, SP110, ERO1A, FOXA1, CYTH4, LZTS1, PRKACB, HHLA1, IGF1R, RASGEF1A, LRRC3, GPR87, TCAF2, SYNPO2, ZNF85, PDE4D, ITGA6, FBF1, RPS16, COL9A2, SMPX, KDM3A, PPM1N, ZNF468, RPS15A, KRT83, SLF1, PARD3B, CNTNAP2, ATP8A1, EIF3E, HTR7, HAS3, SLCO1B3, PCDH19, ACSL6, SERPINE1, TMPRSS4, SRI, GPSM2, MMP14, MSRB3, TESC, WDR3, BEST4, BBC3, NPM1, HNRNPA1L3, RPL5, RPL29, GLUL, NTNG2, VPS13C, LRP1B, PSMB8, ZNF91, TMEM229B, SERPINE2, ILDR2, SMAD9, DPEP1, RPF2, FBL, RPL12, ALPG, TAPBPL, RPL34, SH3BP1, RPL6, RTP4, PIK3AP1, FZD3, MOB3B, JPH1, RHOBTB3, ZIC2, NBN, CD109, LBHD1, ANXA8L1, KLHDC7A, NLRP5, ADAMTS2, S100A2, C2orf92, FAM111A, TIGD7, PTPRK, SNAPC1, CPA4, GTF2IRD2B, DUSP4, PLEKHD1, RPS3A, SAMHD1, SAMD15, H2AZ1, GLT8D1, CARD6, IRAK2, SLC20A1, SH3RF1, RPS23, ADAM19, PKD2, IGFBP5, EPHX1, SPRY4, BOLA2B, COL5A3, DUSP6, ATP6V0A4, LANCL2, RPL19, ECM1, CD55, GPC3, CTSH, PSD2, SLCO4A1, KCNQ1, MRTFA, JAG1, SNRPD2, RPL38, LDHA, MYEOV, RPL15, MYPN, SHLD1, GALNT9, CLMP, PFKFB4, MXI1, SORBS1, ADAMTS16, MAGI1, AXIN2, SMPD3, LAMB3, IFIT3, PRSS23, SPARC, CHST2, MUC13, CENPV, MT-ATP8, ENTREP2, PFKP, CYP1B1, STK17B, RPSA2, CFI, RHOBTB2, MKRN2OS, TRIM56, PPP1R18, CAVIN3, APOBEC3G, ESRRB, FOSL1, TUBA1C, CAV2, ZNF780B, HLA-DRA, OAS2, TRIM72, CDKL1, BCL2L14, RIN2, RHOBTB1, AMOTL2, MCOLN2, RSAD2, LGALS9, SPTBN5, MGLL, CHDH, UBQLNL, GREB1L, PMEPA1, RPSA, CCNI2, TIGAR, SMC3, LASP1NB, SIRPB1, LRG1, PLEK2, OGFRL1, CCDC186, ASGR1, PRIMA1, STC2, PABIR2, HMGA2, ADAMTS6, RPUSD3, NKX3-1, VCAN, ZMPSTE24, EREG, TUBB4A, JUNB, ENO1, SIX1, CYP2B6, DENND2A, ZCCHC12, IZUMO1, OR51B4, ANKRD13A, BZW1, HDAC5, ASAP3, ENO2, ADAR, MAGEE1, HILPDA, SPATA13, IGFBP3, ADORA1, ZFP36, LHFPL6, DDIT4L, CXXC4, RPS11, UNC13A, RPL21, SRGAP3, SLC2A3, APBB2, MB, IFI44, MAST1, KCNK13, F2R, LYPD3, ZNF136, CALML6, ADI1, CAP2, CAPS, SPTSSB, CAPN12, NFE2, FGD3, PHLDB1, SH3RF2, OBSL1, H4C5, EIF2AK2, ERICH5, HERC6, PDZD2, ICOSLG, INPP5D, LFNG, CYP1A1, ATP5MK, APOL3, DLK2, MORN3, HDAC4, PBLD, ZFP36L1, EGR1, PDGFC, F12, GPR143, ITGB8, CCNJL, PRICKLE1, CCDC187, KLK6, EFNB2, P2RX5, COL25A1, PLEKHA4, RPS7, KLHDC7B, NCF4, CCDC68, ZSCAN31, B3GNT9, RAB19, PML, LIPH, MYRFL, PELI2, SH3TC2, FSTL1, EFEMP2, DOCK8, PDCD11, VPS35L, KLF2, TMEM51, FUT1, AREG, LAP3, EIF3D, ZNF30, CHST4, C5, CTSO, KLK1, KLF7, TBC1D2, TCF7L2, CFLAR, LIMCH1, IGSF1, CYP46A1, GBE1, PALM3, TRHDE, TIMP3, MBNL1, KRT16, NPM3, SSC4D, REC8, HOXB8, CSF2RA, GIMAP2, SDR16C5, PHYHIP, PLAC8, RRAS, ACTG1, HAGHL, POU5F1B, TSPYL4, CTHRC1, PLAU, SNAI1, RPL23, DAPP1, TENT5A, CABP1, DNTTIP1, TEX19, CCDC159, GSTM2, GLP2R, FMNL3, ESR1, RTN2, SLC46A3, WAS, RPL24, GLIS3, H1-4, SDCBP2, OSTM1, ASPH, DEF6, TRIM26, GPRASP2, IFIT1, BTN3A2, CAPS2, NUAK2, SHOC1, TUBB2B, HSPB8, SP100, ADM, SPRY1, SLC25A6, NR4A2, GGT1, SLC16A10, CYP4F3, RAPGEF4, BORCS7, NAP1L1, P4HA1, NTN4, SNCG, YY2, IMPDH2, GRB7, GRIN2B, DTX4, IFI35, RGS10, HMCN1, RIMBP3, ANG, IL17RB, METTL27, ICA1L, ARAF, ZNF268, POLR3G, ACVR2B, TNFRSF10C, PRICKLE2, MBNL2, ST6GALNAC3, PROB1, ZNF530, TACSTD2, PTPRH, GABRE, PLPP3, PHYH, STAT3, CCNB1IP1, OAS1, KRT80, SLCO3A1, HMMR, SLC5A1, GATA3, SLC1A4, SAMD13, GRB14, POLR1H, DPCD, PCED1B, SCG2, PIPOX, TSHZ1, MAFB, UPK3B, COCH, MRPL45, ACSS2, HEG1, CAMK2B, NFIB, PLP2, EEF2, PTK6, HLA-B, UBE2L6, PDZK1, GTF2IRD2, ATP10D, PRKG2, LGALS1, GPRC5C, KRT5, TGFBI, CA12, EIF4EBP1, RABEP2, ATRNL1, HFE, PLSCR1, FBLN5, EDA, SEMA3A, ARMC12, CFAP99, DBP, ZBTB38, TRABD2A, PLAT, NRIP1, SP5, EVA1C, MALL, DNAJC30, RPL4, PER1, RPS8, KIF26B, IZUMO4, STEAP4, RBP7, SPNS2, MID1, IFITM1, PHLDA1, STOM, SLC25A4, GRK5, ZFYVE28, NR4A3, CKMT1B, TMEM150C, ZFX, FA2H, IGF2BP3, LRRC37A3, CFAP57, RPS12, CARNS1, A2M, SPTLC3, HARBI1, OPLAH, ZNF396, TNFSF13B, FLVCR2, STX1A, CUEDC1, ZBTB7C, COL13A1, GPR39, KCNQ4, PLXNB1, ARC, RPL9, CDK6, BST2, TC2N, MX1, ME3, LAMC2, RSPO4, S100A4, CPLX1, MROH7, ENC1, SLC25A13, ARHGAP42, PIM1, ERAP2, RPP40, WNT6, LMNA, WNT7B, HERC3, SLC16A3, KALRN, LHFPL5, ELFN2, FOXP2, PLK2, NHLRC3, RAC3, PRDM6, MUC16, SLC27A2, FARSB, CAPRIN2, KLF9, FABP5, IDI1, FBLIM1, SLPI, IFI16, SATB1, CCDC110, SPOCK2, PIGQ, CNTNAP1, TMEM270, RPL26, CCL28, SYT12, BNC2, NXNL2, G6PD, TRIM38, H2BC21, SLC39A10, SERPING1, TRANK1, FABP6, PRR7, CDC42EP2, SEMA3E, RPF1, APBA1, MFGE8, RGCC, SLC26A9, RASGEF1B, VGLL1, CDKN2B, RPL23A, DACT1, NLRP1, H3C10, SNX19, LDLR, PTPN14, C9orf152, KRT38, SMIM5, DRD1, PYGO1, ANKH, ELAC1, KIAA1549L, HELZ2, UTS2, IGF2BP1, ARMC3, IQGAP2, RGL1, NDRG1, EFCAB6, NET1, CCND2, NMI, CASP4, CD101, ST8SIA5, RPL31, GCNT4, OR51B5, ACOXL, DOCK4, GLRX, DPH5, IFI6, DDO, CFAP96, LGMN, HLA-DRB1, DEPDC1, ALOX5, INHBB, ACKR2, ARSA, TRIM36, VWA5A, CYRIA, SNAI2, PTGFRN, PARP14, S100A16, HECW2, PLIN2, SECTM1, DRC8, ZNF214, JPH2, GSDMD, DUOX2, IRF2BPL, FSD1, KLF4, COL12A1, CAT, VAT1, SYN2, PARP10, TRPV6, BCAR3, SH2D2A, SAV1, RPS9, MGAT5B, HMGCR, PTPRJ, ZNF831, DYNLL2, DGKQ, CHMP4A, C1R, ARHGAP40, BCAS1, SSH1, KCNN1, SMPD1, TMSB10, HKDC1, EEPD1, ZNF182, HR, ABHD8, TCEA3, SULF2, C12orf57, WNT10B, PARM1, TTLL6, STARD4, RPS19, RHBDL3, RPL35A, CEBPD, TBC1D8, ISG15, ZNF440, TMEM145, SHC3, CATSPER1, TMEM232, TRIM9, SMIM10L2A, RPS5, KCND3, DCHS1, TGFB2, PGK1, MINDY1, RND3, CAPN3, CALB1, PLA2G4C, INTS13, STN1, TRPM8, MRPL10, MMP19, DTWD2, PROCR, MAB21L4, HEXD, OR51B2, FGF9, TUBB2A, SLC22A17, MXD1, RRP9, IKZF2, AFAP1L2, ATP8B4, PNKP, SLC5A5, MAP3K5, TMEM86A, RIBC2, PARP12, PRRG4, DHCR7, B2M, CITED1, PWWP3B, EFNA3, POR, CAV1, PALD1, RASSF2, PMAIP1, CADPS2, PAICS, PER2, ZNF83, CCNE2, ETV5, FCGRT, FBLN1, PLXNC1, SLC1A2, CALCRL, PAH, EEF1B2, BOP1, IL7, GBP1, CRPPA, CARD16, TLR6, RAB27B, CSF1, JUN, SGK1, RPS6, STS, PPP1R3F, NAGS, EVA1A, TMEM158, CNPY4, TIGD2, VIM, GPRIN2, BRCA2, EXT1, SNX21, RUFY4, RAMP1, NEDD9, HGSNAT, FST, TMT1A, LGI4, YBX2, DNAJC28, GALNT18, MMP23B, RPS2, TSPAN2, TRIM14, VASH2, ZNF391, TUBB3, TTYH3, SP6, IL15, OSBPL8, ZNF701, SPATA18, TSPYL2, PAM, SCN4B, CD22, STPG1, ZNF277, CDC34, RPL18, NAP1L5, PNPT1, SPAG4, STAT2, KLLN, SLC4A4, MX2, RASGRP3, STEAP1, AP1S3, PDK4, KRT20, CACNA2D2, SLC25A48, HK2, PLGLB1, OTUB2, ARPIN, PSD3, RPL27, THBD, RPS18, PEX39, C1QL1, SUN3, CHPT1, MLKL, NTF3, KLF5, TIMM17B, CHPF, MAPK4, EEF1A1, MOXD1, ALPK3, RPLP2, CFAP70, ZBED3, CAMK2N2, BTBD19, FAM131C, BPNT1, ADGRE5, C4orf33, MYO1E, RPL7A, SAXO2, SOX4, HOXB5, KLK7, INSIG2, TCP11L2, ADAMTS15, TCF19, TNFAIP2, VGLL3, STXBP1, CEMIP, PRDM1, EIF3C, FMN1, HLA-DMB, PTP4A1, NDFIP1, PROM2, WNT4, CRISPLD2, IFITM3, TM4SF18, TGFB3, ZNF107, IFIH1, FN3K, SAMD3, IL18, TMEM171, KRT86, ELK3, FRMD3, ACAT2, WASF2, SOX13, N4BP2L1, LYRM4, KRR1, ANXA8, BNIP3, BTN3A3, ZBED2, FAM3C, SEMA3C, AKR1C2, TFAP4, PRPH, ATG9B, GATA2, KCNB1, COL21A1, PATL2, RPL10, CD59, SHC2, INSR, SLC38A2, MAMSTR, CAPN13, KRTAP2-4, H2AC25, ZBTB18, PAX2, KCNIP3, TLNRD1, IFI27, ZNF234, ARSJ, CIMAP1B, TNFAIP8, ANKK1, TNFRSF19, DDX10, MAP7D3, PRR15L, CILP, MAOB, CYBB, GPR20, S100A5, PPM1K, PPFIA4, MVK, C1QL4, ANGPTL4, SLC9A9, FGFBP1, UBA7, CCDC85B, SLFN5, LANCL3, SELL, KRT8, ZNF441, TIAM1, PHEX, RPS21, GRIK2, INAVA, OSR1, ZMYND11, FGF19, ADAM28, ATOH8, SH3PXD2A, SLC71A1, ANKRD13B, ATP6V1B1, APOL6, MOB3A, LGALS3BP, WIPF3, TM4SF1, PHB2, TAF4B, ACOX2, NT5E, RPL30, GPSM3, NDST3, LY6D, ADAT1, ABHD12B, RNF43, NOVA2, NRTN, ARRDC3, MYH15, ABCG1, RAB15, SNAI3, RPL13, ILDR1, PHLDB2, IRF1, ANO4, RBM43, MUC19, RIMS2, TRIM45, ZNF222, NLE1, CCL2, MIF, RCAN1, IFI44L, TRIB3, PDLIM3, TFB1M, RITA1, PROM1, RASA4B, TCN2, SMURF2, MYRIP, INPP4B, HOXC4, SPATS2L, CASP10, MCAM, TMC1, SLC26A4, ARID3B, SMIM3, OVOL1, LAMP3, CMTR1, TPI1, FAM151B, AGBL3, SCNN1A, AP1S1, RFLNB, RUNX2, CYP2C8, TNFRSF10A, ARHGAP5, MYLK4, RPS6KL1, NFKBIZ, SFXN2, DLX4, ITGBL1, BBS10, LITAF, NF2, EPHA2, CA9, TNS3, BAMBI, TMEM52, TRIM5, NCAPH2, PDZD8, EPSTI1, SCARA3, PDK1, BLACAT1, TAX1BP3, ACTRT3, EGR3, PRX, ECSIT, CTF1, ADPRH, CPOX, NCKAP1L, ARL4C, ABLIM3, ACP2, CALHM5, CPLANE1, PGAP3, SNRNP48, PHKG1, EPHB1, PPIC, PSTK, CPQ, PLAG1, ACSF2, TSNAXIP1, REV3L, CACNA1I, DLL4, HCN4, VMAC, P2RY6, PAQR5, LONRF3, PLK3, CDA, LCA5L, PLA2R1, APOL1, ACOT11, PTCHD4, LIN54, ENKD1, VTCN1, MAST4, PFDN2, TNFSF10, HYAL1, TNFSF9, FOXJ1, FARP1, KCTD12, RFPL2, RPLP1, ACBD7, RPL7, SATB2, CACNB4, PSME1, CNIH3, GCNT2, PPP3CA, CFAP251, HYAL3, COL5A2, TBC1D19, B3GALT5, NOSTRIN, LYPD1, SPOCK3, DRD4, EIF4B, CARMIL2, GASK1A, FRRS1, NTSR1, HAP1, KATNAL2, PDLIM5, PRODH, SIPA1L1, NRG1, WWC3, LHX4, NLRC5, SCN4A, TMEM140, MESP1, TNS4, KIAA0040, PYGL, PALLD, ETFRF1, RP1L1, ADGRB1, BIK, PLCE1, IRX4, LRRN4, RPL27A, TAPBP, SUSD4, MEIS2, UNC79, CFAP157, RFX5, FAM216A, DYSF, AOC3, TUBA1A, NMB, MACC1, GLUD2, CYP51A1, FAM120C, CIMAP3, TSC22D1, CYP4F11, BCAM, PDE4B, SMIM14, HES6, ASB9, KRTAP2-1, CCNP, HPD, KITLG, SDR42E1, FGF11, TP53INP1, CYP4F22, ZNF211, PRSS3, KIAA0825, ETV1, FOXF1, RUNX1, DHRS12, RPS28, VDAC2, ACSL5, RPL13A, FRY, DUSP9, ALDH3B2, LGR4, EDN2, RPL11, ICAM5, RNF207, ZMYND15, ABCA4, HNRNPA1, MOV10, DLL1, MATN2, BMP4, CORO6, PSD4, CGNL1, GPR158, VSNL1, NFAM1, PLTP, SACK1E, RHOF, WDR5B, SHFL, OGFOD2, LGI3, MMRN2, SELPLG, PTPRR, KHDRBS3, NPR3, CFAP46, FRMPD1, LRRN2, VGF, LPAR3, DIRAS3, KRT17, CAMLG, ZC3HAV1, FN1, SYBU, FEZ1, HNF4A, BLNK, PLEKHS1, HMGA1, MPST, ABHD10, LIN9, CYP24A1, C2CD3, ANXA10, MYO3B, EDN1, PRR36, CABIN1, PGGHG, RPS20, NOD2, RPS17, S100A14, F3, CD82, TUSC3, ANO1, GAB3, MEF2C, KDM1B, CUBN, TEKT3, DEPP1, ABTB2, TOX2, MVD, EIF3CL, TGFB1, DYRK1B, HOXB3, OAS3, RIN1, ALDH5A1, PEG10, KLRC2, ATOSB, KRT23, NCAM1, PSMB9, ELAPOR1, KRTAP3-1, RACK1, DUSP7, ELOVL1, CXCR4, TSC22D3, PRXL2A, KLF6, POLR1E, WFDC3, HS3ST1, IL1RAP, HLA-C, ABI3BP, PLCB2, SLC26A7, HIVEP3, TMPRSS13, CCDC62, RPS14, DUSP5, SLC4A8, FCHO1, MFSD2B, ZNF837, SAMD4A, PRMT6, SPNS3, FAT2, PLD6, ANKRD20A1, NANOS1, CFAP410, RAC2, LAMA4, AFAP1L1, SARM1, RASA4, HOXB6, COL18A1, PRKCH, GAL, TICAM1, CAVIN2, COL3A1, CLDND1, GPR176, RPS29, CD4, TGFBR3L, STX11, ABCC2, GREP1, SULT1A2, DEPTOR, KRT75, SERTAD2, IRF6, FLRT3, STON2, MBOAT1, UQCRH, UCP3, GNAL, LMO2, MAML3, KIAA1614, POLR3D, PITPNC1, DES, ID4, RNF128, PSCA, PDXP, HSD17B11, MILR1, SLC15A1, GRHL3, NRARP, RSPH1, MSMO1, NFASC, GART, TAP1, C3, NOP10, GEMIN5, ALDOA, RPIA, PXDN, GDPD5, ERAP1, ANKRD2, CDKN2C, DRAXIN, KSR2, BCL2L15, MKX, NR1D1, ALDH4A1, STAT1, SLC38A12, TMEM200A, BMF, GRIP1, RPS3, MAT1A, RPL22L1, IL1RAPL1, PACSIN1, DPYSL3, DENND5B, CSRP2, OASL, MALT1, MMP24, ARHGAP44, BDNF, TSPAN5, GPI, ABCA12, SLAMF7, LTA4H, BEAN1, NEURL1, GLIPR1, TCAP, KCNJ5, RBM47, RGS16, CRIP1, SLC45A1, PHTF1, LYNX1, HLA-F, MEIOSIN, KRCC1, FHDC1, ERRFI1, TMIE, CKMT1A, GNG5, GAPDH, CCDC144A, ABRAXAS1, SH2D3A, CSDC2, SCN2A, ITPR3, TTC14, BACH2, MCM9, SAT1, DRC10, AKAP12, EID2B, GJA3, SYT1, ITGA9, BMPR2, CACNA2D4, TXK, ZNF502, TRIM22, CFD, GAL3ST4, PPTC7, MOSPD1, KCNH3, RPS13, RNF144B, RGS9, RARA, MITF, CD24, IFNE, SYT13, ZG16B, PRTN3, NTF4
